Source: Rummagene, which extracts columns of genes from supplementary tables. Genes are given as human symbols even where the study used another organism, and not in the table's order.

Genes (349): SLC7A8 TMED5 GALNT10 CD52 KIF21A S100A11 IQGAP1 ABR STAT1 ANGPTL4 ACMSD CYBA MYOF GYS2 UNC5B TMSB10 SLCO2A1 EHD4 SLC38A4 UBA7 TM7SF2 CAPG CYP8B1 IL2RG PSMB9 COTL1 IFIT1 LY6S CNN2 TMEM243 GJA4 FBXO31 PIM3 ITGB5 KCTD12 HGD INTS6 GSTP1 PSD4 ARRDC3 IL1RN EHHADH GFRA1 ZAP70 CCR2 ARHGEF2 SLC13A3 NIPAL1 LGALS3BP ANG C3AR1 PRLR LY86 THRSP IL10RA FBXO34 SPARC DOCK2 PPARG TMEM62 CMPK2 DOCK10 NEURL3 ATP5IF1 LPIN2 USP6NL MGST3 GBP6 PGD UCP2 HNF4A GPNMB IFI30 SLC25A32 MRPL15 CD180 IFIT2 SAMD9L ANGPTL2 ISG15 LGALS1 PTPRC TSC22D1 ERRFI1 RAC2 COL1A1 VAV1 LGALS3 PTP4A3 TCEAL8 SYNJ2 LCAT ACSL1 SHISA5 RETREG1 BMP2 LCP2 CXCL9 LOXL2 GTF2E1 IKBKE KLKB1 TIAM2 ACOT9 MYO1F ZFPM1 CCR5 PDIA5 CD63 LY6D ACACB CLEC7A SLC17A2 HK3 ST3GAL5 GSTO1 GSTT2 GAS6 PLEKHA1 TIFAB SREBF1 RNF125 PPTC7 XAF1 FYB1 UGT3A1 STEAP4 NCF2 FBP1 HNMT SLC37A4 DCK SAA2 KLB ITGAX SLC17A4 SLC15A3 THEMIS SIRPA ASL GBP3 NIBAN2 SDCBP2 EIF4EBP3 TPM2 ADCK5 DIO1 RAD51B SUSD4 GOT1 EHD3 TCF21 KCNN2 AVPR1A COL3A1 TRIM24 EGFR SYK PMEPA1 BRAP NR1I4 PLEKHO1 CD74 SLC25A22 STAT5A OSBPL3 PIP4K2A CCND1 HSD11B1 CORO1A ZBP1 LRATD2 LIMK1 FGFR1 RAPGEF4 FLNA TLE3 COL14A1 TBC1D8 AXL CBS COL5A2 C1QA SLC7A2 GLS2 SLC38A2 AMIGO1 CD300A AHCY RHBDD2 DPYD AMDHD1 GBP2 ITGB2 USP18 ANXA5 SERPINB9 APOM HAUS8 NANS CD44 WDFY4 CSRP2 CFD TTC39B SCAMP1 NLRP12 NCKAP1L SERPINA7 CHP1 CLEC12A PCK1 CRIP1 AGXT LBH EVL ADAM15 SERPINH1 TSPAN31 ORM2 TMEM150A TBC1D30 COL6A3 ESYT1 CPS1 HCN3 TGM2 RBP4 HSPA8 TMEM106A EIF4E3 LAMB3 CIDEA PLPP1 CRCP LAPTM5 ADCY7 CYTH4 SOWAHC ZEB2 SLC50A1 TNFRSF12A AJUBA ELOVL2 LSP1 ENHO PDGFRB IFIT3 LHPP FLNB ABCA6 C8B IRF6 RASSF4 SMIM13 KCTD17 NREP NTRK2 MPEG1 AHNAK APOA1 GNMT COL5A1 HCLS1 TUBA4A PLA2G6 ARHGAP30 CAPN10 FBXO21 INPP5D CD9 RAB3IL1 GSN PLEK SAA1 UGT1A9 ARHGDIA KYAT3 PLEKHO2 KLF15 FCER1G ANXA3 MMAB ANKRD33B NIBAN1 AQP8 FOXA3 TM6SF2 SLC1A2 COL15A1 ARHGAP19 MAGED2 CYBB MSN SLC16A10 DENND2B HCK ANXA4 ENTPD2 ARG1 FARP2 TMTC2 BAG4 UBD FUCA2 NR1I3 TAT CD72 HEXB PHLDB1 TBXAS1 RTN4 FRMD4A SLC25A15 SORBS3 ITIH2 THEMIS2 POR WRNIP1 PKM CTH ANXA2 SDSL BAIAP2L1 DMPK MTX3 GLTP TSPAN33 KYNU CXCL16 IL17RB IGFBP2 MFGE8 WFDC2 ITM2C CAMK1D SAMHD1 PSMD9 PLD4 TNFRSF19 CYP7B1 MMP12 CSF2RB PIK3CD ENDOD1 CD36 PLIN4 ACOT4 GBE1
Column: mmc6.xlsx-HFD_vs_NASH-Table_S6
Caption: Supplemental Table S6

Genes (80): CSRP2 SLCO2A1 SAMD9L ITIH2 BRAP PCK1 SLC50A1 SORBS3 C8B THRSP DNASE1L3 FBXO21 NIBAN2 LOXL2 AMIGO1 TMEM86A COL4A1 ATRN SLC17A4 THEMIS TCEAL8 ZFPM1 CERK PSMB9 FOXA3 PPARG TSPAN31 CYP7A1 PPP1R9A CCDC3 CD36 GSN CFD COL6A3 ENHO TM6SF2 TMEM243 SOWAHC COL14A1 FBLN5 APOM COL1A2 PHLDB1 ANXA2 NTRK2 EHD3 WFDC2 CLEC4G ANG TSPAN33 FGFR1 COL5A2 MGST3 ELOVL2 IRF6 COL1A1 NLRP12 CIDEA EGFR LGALS1 AVPR1A MMP12 GSTP1 PDGFRB HCN3 BMP2 ANXA5 TLE3 IGFBP2 AQP8 ANXA1 GBP2 GBE1 RAPGEF4 COL3A1 SUSD4 WRNIP1 HNMT FSTL1 SERPINH1
Column: mmc6.xlsx-HFD_vs_NASH-Unnamed_4
Caption: Supplemental Table S6

Genes (34): CCL2 ITGB5 ADAMTS10 FBLN2 COL5A2 PTH1R NGFR COL3A1 CFH PCOLCE2 C2 FGFR2 NGF SERPING1 GPC4 ANGPTL6 ADRA2B PTPRK PDGFRB CSF1 RYK FSTL1 TNFRSF11B FBLN5 ANGPTL2 COL1A1 OGN COL4A1 COL1A2 RARRES2 SPARC EDNRB COL14A1 SERPINF1
Column: mmc6.xlsx-HSC_secretome_related-Table_S6
Caption: Supplemental Table S6

Genes (158): CD63 ADHFE1 COL1A1 GJA1 RTN4 SERPINB9 ACSL1 KMO NT5E PRODH CD48 ZEB2 ENC1 AFM PDZRN3 NUPR1 ALDH2 L3HYPDH LIN7A CAPG PLAU ARHGAP9 ANXA2 LOXL2 CD86 FZD8 HAO2 SERPINH1 ADRA1B RGN S100A10 RASSF4 NFE2L2 DPYS SASH3 CXCL16 CELF2 TUSC3 CXCL9 KANK1 MSN LGALS1 GPNMB VAV1 CIDEA RTP3 PRODH2 CYBB SPARC NCKAP1L ANXA3 PAQR9 CTSE UBD TMSB10 NAT8 PLEK MYO5A C1QA CFD PYCARD GET1 SREBF1 AHNAK IL2RG STEAP4 PSMB10 OTUB2 NRG1 ARMCX1 GNA14 INHBE TMEM106A ARHGAP30 HAO1 CCL5 INPP5D PLSCR2 CASP7 GMFG PDGFRB SLC15A3 CRY1 WFDC2 COL5A2 COL5A1 EXTL1 LGALSL INMT APP CXCL10 LGALS3 DOCK10 DYSF IFI35 IL1B PTPRO HPGDS PLIN2 PROCR TAP2 CASP1 PRNP GHR ACOT9 PMEPA1 LY86 FGR PTPRC NMI GLIPR1 PPP1R3B THYN1 LBH TNF CD36 DIO1 PLD4 C5AR1 ENPP2 HCK NFKBIZ AQP7 CCL2 DHTKD1 ANXA5 ANXA4 ITGAL CD83 TFPI2 NREP PRLR FLNA BLVRA SERPINA6 ABCC5 RAC2 SERPINA7 ACAT1 SLC23A1 ITGB2 FCER1G EIF4E3 CLEC4F IQGAP1 COTL1 MMP13 MME ALDH1A1 PLTP CYBA PKD2 TSC22D1 S100A11 LCP2 PTAFR COL12A1 APMAP
Column: mmc3.xlsx-HFD_vs_chow-Unnamed_119
Caption: Supplemental Table S3

Genes (93): CYBB IL1RN CCL4 THBS1 NT5E PLIN2 TERT TNFSF10 IFT122 CCR5 RGN TLR3 PRRX1 CD44 ACAT1 AP1S1 FUT1 GCKR CC2D2A COL1A1 INPP5D COL3A1 SPARC SERPINA6 PYGL HGFAC NGB BBS1 SLC22A3 COL5A2 NFKB1 PPARA PPARG NLRP3 SLC22A1 ANKS6 NGF CCL2 TMEM67 ATP7B MTHFR LGALS3 ZEB2 ENPP2 TNF BDNF FAS ABCD3 PEX1 RBMS3 LGALS3BP CLEC7A ARRB1 PIK3CD DECR1 ANGPT1 BBS4 GSTT1 SERPINH1 CYBA MMP13 IFT140 CXCL11 CD81 CSF1 COL14A1 FNDC5 PIK3CB ADRA1A CXCL16 CCL5 CXCL9 IL1B NGFR SLC33A1 IFT172 CXCL10 ALDH2 PLAU ALAD SREBF1 TALDO1 STAT1 NFE2L2 ITGAM LIPA SLC13A4 TNC LGALS1 TGM2 S100A4 GPR35 MAS1
Column: mmc3.xlsx-HFD_vs_chow-Unnamed_123
Caption: Supplemental Table S3

Genes (54): CRYZ CASP1 TNF PPARA FABP1 HPGDS HSD11B1 NFE2L2 ITGAM FAS LIPA FNDC5 MMP13 PPARG ACSL1 FASN RARRES2 SLC2A2 FOSB TLR2 UCP2 GSTT1 PPP1R3B LYPLAL1 ASRGL1 APP NR1H3 SLC22A3 SREBF1 ABCA1 IL1B CD36 STEAP4 GCKR LOXL2 NLRP3 LAMA1 TERT MTHFR ALDH2 FGF1 CCNC SELP PTK2B ABCD1 CCL2 NAT10 INPP5D UGT1A1 UCP3 CTF1 TLR1 COL1A1 LECT2
Column: mmc3.xlsx-HFD_vs_chow-Unnamed_126
Caption: Supplemental Table S3

Genes (47): NT5E ANGPTL3 COL1A1 PRODH ALDH1L1 DHTKD1 PKLR IVD HAO2 FMO1 ALDH1B1 PPP1R3B PRNP COL4A1 ANXA2 PLIN3 CIDEA PLAU WFDC2 LGALS1 PLSCR2 PSMB9 MGMT MME GSTA3 PDGFRB COL5A2 COL1A2 CYP26A1 NQO2 LOXL2 C8G FSTL1 GBP2 CFD ANXA1 SERPINH1 GSTA2 CD36 CERK AGL ANXA5 COL3A1 DDC GSN IYD CCL2
Column: mmc3.xlsx-HFD_AC261066_vs_HFD_B-Unnamed_49
Caption: Supplemental Table S3

Genes (24): COL3A1 PYGL SLC25A5 NT5E GCKR TNC FBLN5 TALDO1 COL1A2 ANXA1 PLAU COL1A1 SLC22A3 COL5A2 AGL CYP26A1 COL14A1 GSTT1 CCL2 SERPINH1 LGALS1 ROBO1 PPARG SLC33A1
Column: mmc3.xlsx-HFD_AC261066_vs_HFD_B-Unnamed_53
Caption: Supplemental Table S3

Genes (19): GSTT1 XPR1 CCL2 GPC4 SLC22A3 CD36 GSTA1 SLC2A2 LOXL2 ANGPT2 PPARG PPP1R3B CRYZ SOD2 ATG7 GSTM2 GCKR COL1A1 ABCD1
Column: mmc3.xlsx-HFD_AC261066_vs_HFD_B-Unnamed_56
Caption: Supplemental Table S3

Paper: PMC8626588
